Paper: PMC7713218
Source: Rummagene, which extracts columns of genes from supplementary tables. Genes are given as human symbols even where the study used another organism, and not in the table's order.

Column: 12859_2020_Article_3524.nxml--Gene
Caption: Tables 2 and **3**  The biomarker genes discovered from treatment studies along with their regulation and descriptionCEBPBFBXL14FBXL3FBXO30FBXO9FOXA1FOXA2JUNJUNDMAPK8MYCMYLIPNFE2L2RNF19ARNF217UBC
Genes (16): CEBPB FBXL14 FBXL3 FBXO30 FBXO9 FOXA1 FOXA2 JUN JUND MAPK8 MYC MYLIP NFE2L2 RNF19A RNF217 UBC

Column: 12859_2020_3524_MOESM1_ESM.xlsx-Non-Treatment-Table_1_Top_10_genes_isolated_from_Non-Treatment_PPI_network_using_12_scoring_methods_in_Cytohubba
Caption: to isolate the biomarker genes from the functional networks. Figure 4 shows the top **1**  Additional file 1. Results from CytoHubba. Top 10 hub genes from 12 scoring methods in Cytohubba for non-treatment and treatment studies
Genes (10): BRCA1 CCNB1 CDC20 CDK1 DSP HDAC2 PCNA RAD21 SFN TFAP2A

Column: 12859_2020_3524_MOESM1_ESM.xlsx-Non-Treatment-Unnamed_2
Genes (10): BRCA1 CCNB1 CDK1 HDAC2 NUP155 PCNA RAD21 SFN SPTBN1 TFAP2A

Column: 12859_2020_3524_MOESM1_ESM.xlsx-Non-Treatment-Unnamed_4; 12859_2020_3524_MOESM1_ESM.xlsx-Non-Treatment-Unnamed_20
Genes (10): BRCA1 BUB3 CCNB1 CCNB2 CDC20 CDCA8 CDK1 MAD2L1 NUP37 RAD21

Column: 12859_2020_3524_MOESM1_ESM.xlsx-Non-Treatment-Unnamed_6
Genes (10): CENPW ECT2 KIF18A KNTC1 KRT19 KRT6B LSM8 NCAPG RAD51AP1 TRA2B

Column: 12859_2020_3524_MOESM1_ESM.xlsx-Non-Treatment-Unnamed_8
Genes (10): BUB3 CCNB1 CCNB2 CDC20 CDCA8 CDK1 MAD2L1 NUP37 RAD21 ZWINT

Column: 12859_2020_3524_MOESM1_ESM.xlsx-Non-Treatment-Unnamed_10
Genes (10): CDCA8 CENPF CENPI KIF18A KNTC1 NDC80 NUF2 SGO2 SPC25 ZWINT

Column: 12859_2020_3524_MOESM1_ESM.xlsx-Non-Treatment-Unnamed_12
Genes (10): BRCA1 CCNB1 CDC20 CSTA EZH2 ITPR1 RAD21 SPTBN1 TEK TFAP2A

Column: 12859_2020_3524_MOESM1_ESM.xlsx-Non-Treatment-Unnamed_14
Genes (10): BUB3 CCNB1 CCNB2 CDC20 CDCA8 CDK1 CENPF MAD2L1 NUP37 RAD21

Column: 12859_2020_3524_MOESM1_ESM.xlsx-Non-Treatment-Unnamed_16
Genes (10): BUB3 CCNB1 CCNB2 CDC20 CDCA8 CDK1 MAD2L1 NDC80 NUP37 RAD21

Column: 12859_2020_3524_MOESM1_ESM.xlsx-Non-Treatment-Unnamed_18
Genes (10): BUB3 CCNB1 CCNB2 CDC20 CDCA8 CDK1 CENPI MAD2L1 NUP37 RAD21

Column: 12859_2020_3524_MOESM1_ESM.xlsx-Non-Treatment-Unnamed_22
Genes (10): BRCA1 CCNB1 CCNB2 CDC20 CDK1 HDAC2 NUP37 RAD21 SFN TFAP2A

Column: 12859_2020_3524_MOESM1_ESM.xlsx-Treatment-Table_2_Top_10_genes_isolated_from_Treatment_PPI_network_using_12_scoring_methods_in_Cytohubba
Genes (10): CEBPB CTCF GNB1 JUN MAPK14 MYC PNRC2 RBM39 SFPQ UBC

Column: 12859_2020_3524_MOESM1_ESM.xlsx-Treatment-Unnamed_2
Genes (10): CDKN1B CEBPB CTCF FZD7 IRS2 MYC RBM39 SFPQ UBC WAC

Column: 12859_2020_3524_MOESM1_ESM.xlsx-Treatment-Unnamed_4
Genes (10): CEBPB CTCF JUN JUND MAPK14 MYC NFE2L2 NFKBIA TGFBR2 UBC

Column: 12859_2020_3524_MOESM1_ESM.xlsx-Treatment-Unnamed_6
Genes (10): DRD4 DUSP16 KCNJ6 NFIL3 RNF217 RNPC3 SON SPCS3 TRIB3 ZNF830

Column: 12859_2020_3524_MOESM1_ESM.xlsx-Treatment-Unnamed_8
Genes (10): CEBPB CTCF FOXA1 JUN JUND MAPK14 MAPK8 MYC RBM39 UBC

Column: 12859_2020_3524_MOESM1_ESM.xlsx-Treatment-Unnamed_10
Genes (10): CDC40 FBXL14 FBXL3 FBXO30 FBXO9 HNRNPA2B1 MYLIP PCBP2 RNF19A RNF217

Column: 12859_2020_3524_MOESM1_ESM.xlsx-Treatment-Unnamed_12
Genes (10): CDKN1B CIAPIN1 FOXA2 IRS2 NCK1 SKIL SMYD2 TP63 TRIM59 UBC

Column: 12859_2020_3524_MOESM1_ESM.xlsx-Treatment-Unnamed_14
Genes (10): CEBPB CTCF FOXA1 FOXA2 JUN JUND MAPK14 MTF2 MYC UBC

Column: 12859_2020_3524_MOESM1_ESM.xlsx-Treatment-Unnamed_16
Genes (10): FBXL14 FBXL3 FBXO30 FBXO9 MYLIP RNF19A RNF217 SIAH1 SIAH2 UBC

Column: 12859_2020_3524_MOESM1_ESM.xlsx-Treatment-Unnamed_18
Genes (10): CEBPB CTCF FOXA1 FOXA2 JUN JUND MAPK14 MAPK8 MYC UBC

Column: 12859_2020_3524_MOESM1_ESM.xlsx-Treatment-Unnamed_20
Genes (10): CEBPB CTCF DUSP1 JUN JUND MYC NFE2L2 NFKBIA UBC ZNF217

Column: 12859_2020_3524_MOESM1_ESM.xlsx-Treatment-Unnamed_22
Genes (10): CEBPB CTCF FOXA1 GNB1 JUN JUND MAPK14 MYC RBM39 UBC
